Paper: PMC10684526
Source: Rummagene, which extracts columns of genes from supplementary tables. Genes are given as human symbols even where the study used another organism, and not in the table's order.

Column: 41598_2023_Article_48366.nxml--Type
Caption: From prognostic significance analysis, in the GSE145**2**  Prognostic analysis of APOL isoforms for patient survival in TCGA cohort(n = 370)OSLow expressionHigh expressionAPOL2APOL3APOL4APOL5APOL6RFS
Genes (7): APOL2, APOL3, APOL4, APOL5, APOL6, GATM, MID1
